Gene lists read by software from the paper's tables and supplementary files (Rummagene). Names were converted to human gene symbols, whatever the organism studied; row order is not kept.

Genes (7): ATP5PF F2 F3 F5 F7 F8 F9
Column: 12870_2025_7091_MOESM1_ESM.docx-2-Process

Paper: PMC12366054
